Source: Rummagene, which extracts columns of genes from supplementary tables. Genes are given as human symbols even where the study used another organism, and not in the table's order.

Genes (378): A2M, ABCG2, ADAM12, ADAM23, ADAMTS1, ADAMTS10, ADGRB2, ADGRG7, ADM, AGAP1, AK5, AKAP5, AKR1C1, AKR1C2, AKR1C3, AKR1C4, AKR1C8, AKR1E2, ALDH1A1, ALPK2, ALPL, AMOT, ANKRD22, ANKRD29, ANXA3, APBA1, APOBEC3A, AQP9, ARK2C, ARSI, ATF3, AUTS2, B3GNT7, B4GALT6, BASP1, BATF2, BCL3, BEX5, BTBD8, C14orf132, C17orf107, C1QA, C1QB, C1QC, C1orf115, C2, C5AR1, CAMK2N1, CAMP, CAPN5, CCDC141, CCDC184, CCL2, CCL3, CCL3L1, CCR6, CD14, CD177, CD24, CD38, CD40LG, CD68, CD74, CDC42BPA, CDKN1A, CDKN1C, CDON, CEACAM8, CELSR2, CFD, CHI3L1, CHST2, CHSY3, CIMAP1B, CISH, CLC, CLIC6, CNR2, COL13A1, COL5A1, COLGALT2, COXFA4L3, CPA3, CRACR2B, CRIP2, CRISP3, CSF1, CSF2RB, CSF3R, CTSL, CXCL10, CXCL16, CXCL8, CYP4F3, DAPK2, DAZ1, DAZ4, DEFA1, DEFA1B, DEFA3, DGAT2, DGKK, DRAXIN, DUSP2, EFHC2, EGR2, EGR3, ERBB2, EREG, ETV7, FAM131B, FAM153A, FAM20C, FCER1G, FCGR1A, FCGR2A, FCGR2B, FCGR2C, FFAR2, FGFR1, FGFR2, FHAD1, FOS, FOXC1, FOXO6, FPR1, FPR2, FPR3, FRMD4B, FZD8, G0S2, GFOD1, GFPT2, GLI3, GOLGA8K, GOLGA8N, GOLGA8O, GOLGA8Q, GOLGA8R, GOLGA8S, GPNMB, GPR15, GPR153, GPR27, GPR63, GPR84, GREM2, GSC, GSDMA, GZMK, H3C6, H4C8, HAVCR2, HBA1, HBA2, HBB, HBD, HBEGF, HCAR2, HCAR3, HDC, HDGFL3, HES4, HK3, HLA-DOA, HLA-DPA1, HLA-DQA1, HLA-DQA2, HLA-DQB1, HLA-DQB2, HLA-DRA, HLA-DRB1, HLA-DRB5, HLF, HLX, HMOX1, HPGD, ICAM1, IFI30, IFIT2, IFIT3, IFNG, IGFBP3, IGSF1, IKZF2, IL10, IL1R2, IL5RA, ITGAD, ITGAX, ITM2C, JUN, JUP, KCNJ2, KCNK5, KIF5A, KIR2DL4, KIR2DS4, KIR3DL2, KLF4, KLHL4, KLRC1, KLRC2, KLRC3, KLRC4, KREMEN1, KRT86, LAIR2, LAMA2, LAPTM4B, LAT2, LCN2, LILRA5, LONRF3, LRFN2, LRG1, LRP12, LTF, LZTS1, MAFF, MAGI3, MAPK15, MCOLN2, MDFIC, MME, MMP8, MMP9, MOCS1, MPO, MS4A3, MSC, MSR1, MT-ATP6, MT-ATP8, MT-CYB, MT-ND1, MT-ND2, MT-ND3, MT-ND4, MT-ND4L, MT-ND5, MT-ND6, MTCL3, MYBL1, MYO3B, NAALADL1, NAMPT, NCAM1, NCF1, NEDD4, NEO1, NEXMIF, NR4A1, NR4A3, NSG1, NTN3, NTN4, NXF2, NXF2B, OLFM4, OSR2, OVCH1, P2RY1, PARD3B, PCDH1, PCDHGA10, PDZD4, PECAM1, PIF1, PLA2G7, PLAU, PLAUR, PLCB1, PLEKHG1, PMAIP1, PODN, POU5F1B, PROCR, PROK2, PTGES, PTGS2, PTPN13, PXDN, PZP, RAB20, RAI14, RASAL1, RASGRF2, RGS1, RGS2, RHOB, RHOBTB3, RNF17, RNF182, RNF212, RORC, S100A12, S100A8, S100A9, S1PR3, SAT1, SCARF1, SCML2, SCO2, SDC2, SECTM1, SEMA6B, SERPINA1, SERPINB10, SERPINB2, SGCD, SH2D1B, SH3RF2, SHROOM3, SIK1, SLC15A3, SLC16A10, SLC1A4, SLC1A7, SLC27A2, SNCA, SOX30, SPRY2, SSBP2, ST8SIA6, STYK1, SUSD4, SYNGR3, SYT3, TAFA1, TCN1, TDRD9, TGFA, THBD, THBS1, THEMIS, TIGIT, TLE2, TM4SF19, TMCC2, TMEM255A, TMEM273, TMEM51, TMEM63C, TMPRSS3, TNFAIP2, TNFRSF10C, TNFRSF12A, TNFRSF18, TNFRSF9, TNNI2, TOX2, TPO, TREM1, TRIB1, TRIM2, TRO, TSHZ2, TSPAN15, TTC24, TTLL7, TXK, TYMP, UBXN10, USP43, VCAM1, VEGFA, VMO1, WASF3, WNT1, WSCD1, WWC2, ZBTB46, ZBTB8A, ZNF208, ZNF365, ZNF618, ZNF69
Column: 41375_2018_369_MOESM4_ESM.xlsx-Sheet1-symbols
Caption: To gain insights into how STAT5B interferes with BCR/ABL-induced leukemogenesis, we performed RNA-seq analysis. 88**1**  Supplementary table 3

Paper: PMC6755975
